Paper: PMC6297072
Source: Rummagene, which extracts columns of genes from supplementary tables. Genes are given as human symbols even where the study used another organism, and not in the table's order.

Column: v1.xml-TABLE_3-Gene_symbol
Genes (25): CCN4, CCND1, CCND3, CSNK1A1, CSNK1D, CTBP1, CTNNB1, DAAM1, EP300, FBXW11, FBXW2, FRAT1, FRZB, FZD1, FZD6, GSK3B, LRP6, NHERF1, PORCN, PPP2R5D, SFRP1, TCF7L1, WNT11, WNT6, WNT7A
